Paper: PMC10781918
Source: Rummagene, which extracts columns of genes from supplementary tables. Genes are given as human symbols even where the study used another organism, and not in the table's order.

Column: 43657_2023_136_MOESM1_ESM.docx-1-Identifier
Caption: The overall study design is shown in Fig. 1 and Fig. **S1**  Supplementary file1 (DOCX 1669 KB)
Genes (10): CD163, CD274, CD4, CD44, CD68, CD8A, CR2, ITGAX, PECAM1, PTPRC
